Paper: PMC12157993
Source: Rummagene, which extracts columns of genes from supplementary tables. Genes are given as human symbols even where the study used another organism, and not in the table's order.

Column: ppat.1013216.s004.xlsx-工作表1-Table_S1_Primers_used_in_this_study
Genes (11): GAPDH, TLR1, TLR10, TLR2, TLR3, TLR4, TLR5, TLR6, TLR7, TLR8, TLR9
